Paper: PMC6778661
Gene lists read by software from the paper's tables and supplementary files (Rummagene). Names were converted to human gene symbols, whatever the organism studied; row order is not kept.

Column: CAS-110-3204-s006.xls-Sheet1-Unnamed_1
Caption: P‐values and hazard ratios for each gene are provided in the additional information (Table **S5**)  Click here for additional data file
Genes (29): ATG16L2, ATG5, ATG9B, CALCOCO2, CLN3, DAPK2, HAP1, LRRK2, NRBF2, OPTN, OSBPL7, PIK3C3, PIK3R4, RAB23, SH3GLB1, SNAP29, SQSTM1, SRPX, STX17, TBC1D12, TBC1D17, TBC1D5, TM9SF1, TP53INP2, USP33, VPS16, WDFY3, WIPI1, WIPI2

Column: CAS-110-3204-s005.xls-工作表1-Table_S4_Autophagosome_genes_enriched_in_A2780-M3_listed_by_the_order_of_rank_metric_score
Caption: these genes and their rank metric scores are presented in the additional information (Table **S4**)  Click here for additional data file
Genes (61): ATG16L1, ATG16L2, ATG5, ATG9B, BECN1, CALCOCO2, CLN3, DAPK2, ENTPD4, FYCO1, GABARAP, GABARAPL1, GABARAPL2, HAP1, IL1B, IRGM, LRRK2, MAP1LC3A, MAP1LC3B, MAP1LC3C, MEFV, NBR1, NRBF2, OPTN, OSBPL7, PIK3C3, PIK3R4, RAB12, RAB23, RAB24, RALB, RPN2, SH3GLB1, SNAP29, SQSTM1, SRPX, STX17, TBC1D12, TBC1D14, TBC1D17, TBC1D5, TICAM1, TM9SF1, TMEM74, TP53INP1, TP53INP2, TRIM21, UBQLN1, UBQLN2, UBQLN4, ULK1, USP33, VPS11, VPS16, VPS18, VPS33A, VTI1A, WDFY3, WIPI1, WIPI2, ZFYVE1
